Paper: PMC13532116
Gene lists read by software from the paper's tables and supplementary files (Rummagene). Names were converted to human gene symbols, whatever the organism studied; row order is not kept.

Column: UOG-68-388-s001.xlsx-S1_-_Retrospective_Diagnoses-Diagnostic_Gene
Genes (27): AMER1, ARID1B, BBS10, CASK, CDK13, CDK8, CHD7, CREBBP, HK1, HNRNPH2, KAT6A, KMT2C, LMNB1, NONO, NRAS, OFD1, PIEZO2, PIK3CA, POMT2, PPP2R1A, SMC1A, SMC3, STAG2, WDR62, WT1, ZIC2, ZIC3

Column: UOG-68-388-s001.xlsx-S2_-_HR-FSA-Diagnostic_Gene
Genes (21): AMER1, ARID1B, BBS10, CDK13, CDK8, CREBBP, HK1, HNRNPH2, KMT2C, NONO, NRAS, NYX, OFD1, PIK3CA, POMT2, SLC6A1, SMC1A, SMC3, UBA5, ZIC2, ZIC3

Column: UOG-68-388-s001.xlsx-S3_-_LR-FSA-Diagnostic_Gene
Genes (20): AUTS2, CHD7, CREBBP, CTNNB1, CTNND1, EP300, EZH2, ITPR1, KAT6A, LZTR1, MEF2C, MID1, NR2F1, PIEZO2, PPP2R1A, SMCHD1, SOX10, TRAF7, WDR62, WT1

Column: UOG-68-388-s001.xlsx-S4_-_No_FSA-Diagnostic_Gene
Genes (54): ACTG1, ADNP, AFF2, AKT3, ANKRD11, BRPF1, CASK, CHD4, CHD8, COL5A1, CREBBP, CSTB, CTNNB1, DHPS, DNMT3A, DPF2, EFTUD2, ERCC6, FBN1, FGF14, GABRA1, GATAD2B, GJA1, GRIN2B, H3-3A, HUWE1, KCNQ2, KDM5B, KIF11, KMT2D, LMNA, LMNB1, NRAS, PCLO, PDHA1, PLA2G6, PPP1R12A, PPP2R5D, PTPN11, SHH, SOS1, SOX11, SRCAP, SSR4, SYNCRIP, TBL1XR1, TRAPPC9, TRPM3, TUBA1A, TUBB2A, TUBG1, WNT10A, YY1, ZEB2
